Paper: PMC10350788
Source: Rummagene, which extracts columns of genes from supplementary tables. Genes are given as human symbols even where the study used another organism, and not in the table's order.

Column: nihms-1912220.pdf-0-Antigen
Genes (5): SOX9, FOXO1, UCHL1, DDX4, CYP17A1
